Paper: PMC4304989
Gene lists read by software from the paper's tables and supplementary files (Rummagene). Names were converted to human gene symbols, whatever the organism studied; row order is not kept.

Column: v1.xml-Table_I-Symbol
Genes (26): CASP8, APAF1, CD70, CASP3, TNFRSF10B, TNFSF10, BCL2L1, RIPK2, BAK1, BAD, FADD, AIFM1, ABL1, BCL2L11, CASP9, BAX, TNFRSF1A, FAS, BCL2L2, CASP4, BCL2, FASLG, CD40LG, NOL3, CYCS, CASP1
